Paper: PMC4904788
Gene lists read by software from the paper's tables and supplementary files (Rummagene). Names were converted to human gene symbols, whatever the organism studied; row order is not kept.

Column: v1.xml-Table_1-Gene_name
Genes (28): RSPH3, ODAD3, CFAP298, DNAL1, DNAH1, DNAH8, RSPH1, DNAAF3, RPGR, ODAD1, DNAAF11, ZMYND10, RSPH9, DNAI2, CCDC40, SPAG1, DNAI1, CCNO, DNAAF19, CCDC39, WDR35, RSPH4A, DNAH11, HYDIN, MCIDAS, ODAD2, OFD1, DNAH5
